Paper: PMC4464727
Source: Rummagene, which extracts columns of genes from supplementary tables. Genes are given as human symbols even where the study used another organism, and not in the table's order.

Column: 13059_2015_Article_670.nxml--Unnamed_7
Caption: differently from UCSC, with significantly higher score and %-identity. Some overlap protein-coding exons (Table **4**)  Examples of better human-chimp alignments found by LAST than UCSC (mm=mismatches)FLGSULT1C3MZT2AHCG11LPATMEM203UNC93B1HERC2ARHGAP23ZNF701KIR2DL3POTEHMXRA5PRKXSSX1
Genes (14): ARHGAP23, FLG, HERC2, KIR2DL3, LPA, MXRA5, MZT2A, POTEH, PRKX, SSX1, SULT1C3, TMEM203, UNC93B1, ZNF701
